Source: Rummagene, which extracts columns of genes from supplementary tables. Genes are given as human symbols even where the study used another organism, and not in the table's order.

Genes (6): TNFRSF14 KLRB1 RBM47 CTLA4 TIGIT CD200R1
Column: 41598_2024_Article_84719.nxml-Table_2-CGGA; 41598_2024_Article_84719.nxml-Table_2-Unnamed_3

Paper: PMC11701128
